Paper: PMC8710788
Gene lists read by software from the paper's tables and supplementary files (Rummagene). Names were converted to human gene symbols, whatever the organism studied; row order is not kept.

Column: HEP4-6-77-s001.xlsx-Table_S2-Unnamed_1
Caption: using a NanoString probeset with 5 housekeeping genes and 795 target genes (Supporting Table **S1**)  Supplementary Material  Click here for additional data file
Genes (29): GZMK MEP1B LY96 CXCL9 GZMA CPA3 IFI30 TNF PFKFB1 C2 ATP6V1F AOX1 DAB2 LGALS3 CD36 CTSW TGFBR2 CASP1 LPIN1 TPSAB1 ADAMTS5 MRAS ACOT2 PSMB9 HMOX1 CCR5 PRSS33 RNASE1 H2BC9

Column: HEP4-6-77-s001.xlsx-Table_S3-Unnamed_1
Caption: using a NanoString probeset with 5 housekeeping genes and 795 target genes (Supporting Table **S1**)  Supplementary Material  Click here for additional data file
Genes (36): MRAS C8B SERPINE1 C4BPB LPA PLIN2 PLCG2 FMO1 MEP1B ECE1 C2 SMPD1 PON3 LRMDA PPARA FGA THSD4 F10 ELN ALDH18A1 CD36 PPP1R3B CXCL9 APOE IGF1 AOX1 C9 MET BAX LPIN1 IGFBP1 SERPINA1 EIF3L TGFBI FGF21 FGG

Column: HEP4-6-77-s001.xlsx-Table_S4-Unnamed_1
Caption: using a NanoString probeset with 5 housekeeping genes and 795 target genes (Supporting Table **S1**)  Supplementary Material  Click here for additional data file
Genes (187): PTTG1 TGFB1 FGA CTSK GMEB2 CCR7 MTHFD2 PON3 PLCG2 AQP4 ITGA9 ABCC4 CTBS AOX1 FAS LXN GALNT2 COL10A1 TTR CCL21 IGF1 CTSW BCL2 AR CD14 PROS1 SMAD4 HSPG2 SERPINH1 LDLR ATP5MC3 NTS SERPINB8 GGT5 CXCL8 LPA TEAD4 FN1 CXCL9 H2BC9 KLF6 TGFBI COL3A1 ENPP1 F9 CTSZ EIF3L ALDH18A1 FMO1 PDGFC LGALS3 IFNAR2 LAMA5 LHX2 PCYT2 C8B SERPING1 APOB RNASE1 C9 MTOR NAAA PDGFRB MMP9 COL5A1 DAB2 HMGN1 KNG1 IER3 AMBP NDUFC1 SERPINB2 THBS1 MET NOCT ITIH4 PLIN2 ANKRD46 CASP1 PPP1R1A ANGPTL6 HMGCL IL18 IL7R SERPINE1 ZNF185 RFC2 CCL19 IFI16 ALDH9A1 FBN1 COL16A1 C4BPB COL4A2 ARG1 ATP5F1D SERPINA1 GZMA ST14 HAX1 CCR2 FGFR2 TIMP1 PCSK5 CFB COL4A1 F10 CTSB ITIH1 SP100 MASP1 FGB COL1A1 COL1A2 LRMDA FGG PDGFA MRAS LY96 CTSD PMM1 FGF21 THBS2 MASP2 C5 ADH6 TXN2 GJB1 CCR5 ECE1 CXCR4 KLK14 ANXA1 PDGFRA MMP19 AEBP1 JUN FBLN2 ADAMDEC1 IFT88 ATP6V1F SPECC1L CD36 HTRA1 CCN2 SOD2 NID1 CCL3 HAAO GZMK FAP KLK2 GHRL ADAM17 SLC37A4 ASAH1 DCAF11 CD44 LTBP1 PLAU COL14A1 TMPRSS3 PCSK7 LOXL2 COL6A3 IFI30 MYC IRS1 NR1I3 KRT7 SPHK1 ADAMTS10 PPP1R3B CCL5 PLG EMP2 MZB1 EIF3E SERPINC1 BAX PPARG TNF ADAM15 PPARA LUM IL6R MMP7

Column: HEP4-6-77-s001.xlsx-Table_S5-Unnamed_1
Caption: using a NanoString probeset with 5 housekeeping genes and 795 target genes (Supporting Table **S1**)  Supplementary Material  Click here for additional data file
Genes (224): CCL19 SPHK1 COL14A1 THBS1 CXCR4 HSPG2 KLK14 IFNAR2 PFKFB1 F10 GZMK ABCC4 LPIN1 UTP18 MTHFD2 HMGCL BAMBI C4BPB TGFBR2 ATP6V1F COL10A1 DCAF11 TNF SLC2A2 LRMDA CTBS ITGA9 TGFBI IFI16 NOCT LEPR HDAC9 PPP1R3B MMP7 HDDC3 C8B NENF PRSS55 SERPING1 LHX2 KNG1 LIPC FGB HMGN1 CCL21 ADAM28 LGALS3 C9 JUN KLF6 IGF1 ADAM19 APOE TPSAB1 LDLR PON3 MASP1 PCSK7 ADAMTS10 PLG ST14 MET PLCG2 PPARG TRIB1 CXCL8 MPC2 MEP1B CCN2 ACSM3 SERPINC1 ZBTB17 LTBP1 BCL2 ECE1 AP1B1 SLC37A4 PCYT2 IFT88 HTRA1 AQP4 CD44 ABCG8 PDGFC DLGAP4 CTSH LAMB2 SERPINE1 SERPINB8 TNK2 ANKRD46 MMP19 NAAA FGF21 GJB1 HINT1 VCAM1 TSC22D2 CFB THSD4 PLIN2 IRS1 FGA TRIO COL6A3 EIF3L SMAD4 ATP5MC3 RNASE1 COL3A1 SYF2 NID1 PCK1 HMOX1 PROS1 ADH6 ASAH1 FGG PMM1 COL1A2 KLKB1 STAT3 CCR7 MMP9 IER3 PLPP3 COL4A2 CCL5 COL1A1 COL4A1 NTS FMO1 SERPINA1 COL5A1 ZNF185 CCR5 NSA2 EGR1 FN1 MYC C5 RFC2 FGFR2 ENPP1 APOB MASP2 ITIH4 F9 TMPRSS3 ADAMDEC1 MTOR FAS IFI30 EMP2 CD36 AEBP1 TXN2 ADH5 CTSD H2BC9 GMEB2 ALDH18A1 PLAU HAAO TIMP1 EIF3E THBS2 LOXL2 DAB2 ACOT2 ANXA1 SREBF1 PPP1R1A TM6SF2 CTSW ALDH9A1 CRBN TIMP3 ADAMTS1 HRG HDAC3 C3 AOX1 IL6R FAP UBL5 ITIH1 PPARA PDGFRB CD4 AR SPECC1L SERPINH1 TGFB1 KLK2 CTSB PDGFA RPS13 CPA3 PCSK5 LUM CASP1 GGT5 SOD2 LY96 ADAM15 IL18 LPA COL16A1 MRAS F3 CXCL9 BAX SLC7A1 ANGPTL6 HTRA3 TTR GZMA FBLN2 CTSK AMBP CYP2E1 LXN PDGFRA

Column: HEP4-6-77-s001.xlsx-Table_S6-Unnamed_1
Caption: using a NanoString probeset with 5 housekeeping genes and 795 target genes (Supporting Table **S1**)  Supplementary Material  Click here for additional data file
Genes (125): FGG TNF ANKRD46 COL5A1 GZMA C5 ADAMTS10 ENPP1 FBLN2 KLF6 CCL5 LGALS3 BAX CFB ADAMDEC1 COL14A1 MTHFD2 PPP1R3B CCR5 LTBP1 ADAM28 MYC THBS2 CTBS LOXL2 FN1 COL3A1 PLIN2 AEBP1 TNK2 PLPP3 ATP5MC3 LUM JUN HTRA1 PLCG2 KNG1 AMBP CCL19 CYP2E1 MMP9 COL6A3 MASP2 COL1A1 ADH6 SERPINH1 STAT3 FGB IFNAR2 LXN ALDH9A1 ST14 MMP19 SPECC1L PON3 TGFB1 EIF3E ITIH4 CXCL9 ALDH18A1 CTSD TGFBI SERPINA1 TIMP1 FAS PCSK5 IFI16 PLAU RNASE1 SERPINE1 COL4A1 FGF21 RFC2 CCL21 CTSK SERPINC1 PDGFRB FGFR2 IER3 C8B COL4A2 PDGFRA COL1A2 PPARG SPHK1 CD36 LRMDA AR FMO1 HMGN1 DAB2 MPC2 PPARA ATP6V1F ABCC4 ASAH1 APOB CTSB GZMK NOCT IFT88 FGA LDLR ANXA1 GJB1 LAMB2 C4BPB SLC37A4 C9 MTOR LPA PCSK7 MET PDGFC TXN2 SOD2 SERPING1 HSPG2 COL16A1 TM6SF2 BCL2 IFI30 C3 HMGCL CD44
